Paper: PMC13613616
Source: Rummagene, which extracts columns of genes from supplementary tables. Genes are given as human symbols even where the study used another organism, and not in the table's order.

Column: v1.xml-Table_1-Target
Genes (5): EPB41L4A, HDGFL2, PFKP, TARDBP, UNC13A
